Paper: PMC10359567
Source: Rummagene, which extracts columns of genes from supplementary tables. Genes are given as human symbols even where the study used another organism, and not in the table's order.

Column: jmg-2022-108862supp001.pdf-8-Unnamed_0; jmg-2022-108862supp001.pdf-9-Gene; jmg-2022-108862supp001.pdf-10-Gene; jmg-2022-108862supp001.pdf-11-Unnamed_0; jmg-2022-108862supp001.pdf-12-Gene; and 1 more
Genes (6): VCX2, VCX3A, STS, VCX, PNPLA4, PUDP
